Paper: PMC7528769
Source: Rummagene, which extracts columns of genes from supplementary tables. Genes are given as human symbols even where the study used another organism, and not in the table's order.

Column: fphys-11-569329.nxml--Symbol
Caption: per biological process: 33 of them were overexpressed in the low weight liver group (**Table 1A**)  List of proteins after GO enrichment analyses. (A) Biological process associated to overexpressed proteins in low weight livers (LWL). Ratio = intensity LWL/intensity HWL. (B) Biological process associated to overexpressed proteins in high weight livers (HWL). Ratio = intensity HWL/intensity LWLNDUFA4NDUFA2NDUFB6NDUFV1NDUFA9CHCHD2P9ATP5F1CSDHCHADHACES1HSD17B4MTTPPCCBHSD17B10EHHADHTTPAACSL5HMGCS1HSPA1LRAB1ALMAN1SEC24BRPL6RPL19YBX1ALBPTRH2RIDASFXN1LRRC8CQDPRPFKFB1PCK2PSMD7PKMPDLIM1PSMD13MAPK1VIL1VIMXPNPEP3UBA3EIF4G3KPNA4AP1G1ARCN1TOM1RAB14PDLIM5CKAP4TESTPM1MYLKGLG1DESTPM2OGDHLCOL6A2COL6A3P3H1PTGR2
Genes (60): ACSL5 ALB AP1G1 ARCN1 ATP5F1C CES1 CKAP4 COL6A2 COL6A3 COXFA4 DES EHHADH EIF4G3 GLG1 HADHA HMGCS1 HSD17B10 HSD17B4 HSPA1L KPNA4 LMAN1 LRRC8C MAPK1 MTTP MYLK NDUFA2 NDUFA9 NDUFB6 NDUFV1 OGDHL P3H1 PCCB PCK2 PDLIM1 PDLIM5 PFKFB1 PKM PSMD13 PSMD7 PTGR2 PTRH2 QDPR RAB14 RAB1A RIDA RPL19 RPL6 SDHC SEC24B SFXN1 TES TOM1 TPM1 TPM2 TTPA UBA3 VIL1 VIM XPNPEP3 YBX1
